Gene lists read by software from the paper's tables and supplementary files (Rummagene). Names were converted to human gene symbols, whatever the organism studied; row order is not kept.

Genes (9): ALG13, ATP6AP2, CXorf38, HSD17B1, MED14, OFD1, PIN4, SMC1A, TBL1X
Column: 41467_2018_5714_MOESM11_ESM.xlsx-Supplementary_Data_9-X-chromosomal_CpGs_and_the_significant_associations_to_nearby_X-chromosomal_genes_250Kb
Caption: the SMCHD1/METTL4 variant was associated with 20 CpGs mapping to the HOXD10, HOXC10, and HOXC**11**  Supplementary Data 10

Genes (8): HBG2, METTL4, SMCHD1, TRIM6, ZKSCAN3, ZKSCAN4, ZSCAN16, ZSCAN9
Column: 41467_2018_5714_MOESM9_ESM.xlsx-Supplementary_Data_7-Unnamed_1
Caption: methylation levels of 57X-chromosomal CpGs in females (FDR < 0.05, Fig. 2a, Supplementary Data **9**)  Supplementary Data 8

Genes (44): ADARB2, ADGRG5, ADGRV1, AKT2, ARL5B, ARRB2, BCL6, BHLHE23, CERS3, ERFE, GOLGA3, GPR35, HBG2, LCMT1, LDHAL6A, LRRK1, MAPK6, METRNL, NTN4, PGAP6, PLET1, QTGAL, RIPOR1, SLC41A3, SMCHD1, SMOC2, SPTBN4, SPX, SREBF2, TBX6, TCF20, TP53TG3C, TPO, VAPB, ZFP90, ZNF263, ZNF354B, ZNF497, ZNF534, ZNF616, ZNF676, ZNF763, ZNF93, ZSCAN9
Column: 41467_2018_5714_MOESM4_ESM.xlsx-Supplementary_Data_2-Unnamed_3
Caption: involved in XCI, we employed a global test approach18 to evaluate the association of 7,5**4**  Supplementary Data 3

Paper: PMC6138682
